Paper: PMC11231244
Gene lists read by software from the paper's tables and supplementary files (Rummagene). Names were converted to human gene symbols, whatever the organism studied; row order is not kept.

Column: 41598_2024_Article_58967.nxml-Table_2-Characteristics
Genes (9): RPL4 RPLP0 RPS16 RPS19 RPS2 RPS25 RPS26 RPS6 RPS8
